Source: Rummagene, which extracts columns of genes from supplementary tables. Genes are given as human symbols even where the study used another organism, and not in the table's order.

Genes (6): GNMT, GLDC, MTHFR, SARDH, DHFR, MTHFD1
Column: ijms-17-01208.nxml--Androgen_Responsive_Genes
Caption: the entry into the transsulfuration (CBS) and polyamine synthesis (ODC) pathways (Figure 1 and **Table 1**)  Androgen responsive genes of the one carbon metabolism network. * Data from the androgen responsive gene database (available online: http://argdb.fudan.edu.cn/index_info.php). MTHFD: methylenetetrahydrofolate dehydrogenase; SMS: spermine synthase; SAT: spermine/spermidine N1-acetyl transferase; CTH: cystathione gamma-lyase or gamma-cystathionase; GPX: glutathione peroxidase; GSR: glutathione reductase. Other names as in legend of Figure 1 and Figure 2TransulfurationCBSCTHGPXGSR

Paper: PMC5000606
